Gene lists read by software from the paper's tables and supplementary files (Rummagene). Names were converted to human gene symbols, whatever the organism studied; row order is not kept.

Genes (7): CDH1, UXT, HAS1, ACTA2, HAS3, IL6, ACTN3
Column: NIHMS72261-supplement-Supplementary_tables.xlsx-Tab-S1_RT-qPCR_primer_sequences-gene_symbol
Caption: (each primer: 2 μM) in 384 well plates. Sequences of primers are listed in **Supplemental Table 1**

Genes (1511): RTCB, PGD, SNRPA, GOLPH3, SPTBN1, PLOD2, UGP2, YBX1, RSU1, ARHGDIA, FGF2, RAB18, CFL1, YWHAQ, IGF2R, TRPV2, GOLM2, TKFC, ABCE1, NUCB2, PPM1G, COPS7A, ACAA1, NAGK, HNRNPL, ACTL6A, EDC4, MTAP, NUDT21, COTL1, GORAB, FILIP1L, ADSS2, ARPC3, SAR1A, G3BP2, KHDRBS1, SQOR, PEPD, NUP155, NT5E, SIRT2, CKAP4, UGDH, PBDC1, KLC1, NUP205, SERPINB1, CNN1, SMC3, CHORDC1, CCDC50, BLVRB, VRK2, STK26, ANXA6, SEC23IP, RPL10, AHNAK2, COPG1, REEP5, RUVBL2, PGAM5, VAT1, LMNB1, COPB1, PPP1R2, TPM4, AK3, SRP68, FLNC, RAB13, EIF2S1, HNRNPM, NUP160, CNN2, RELA, SRI, MTPN, VARS1, TGFB1I1, NOP2, GART, ANXA11, S100A16, RAP1B, NAE1, CALR, MIF, PTMA, NDUFC2, HNRNPF, RPL8, NUMA1, MICAL1, PSMD9, EEF2, EDF1, GMPPB, RAD23B, SNRPD2, ATXN2, PPP1R18, PNN, SH3D19, ALDH18A1, CAPNS1, CAPN1, DHX9, RPL12, VPS35, PSMC5, PES1, CAT, FNDC3A, SMU1, DNMT3B, SRPK1, CHCHD3, MCM3, YARS1, ATP6V1A, IST1, PHLDB1, SF1, CLIC4, GDI1, CACYBP, ALDH1L2, SDHA, SYNCRIP, UBE2J1, AKR1A1, EHD4, CLIC1, DUT, CSE1L, ALDH2, NIPSNAP2, ATP6V1B2, TIPRL, TSFM, ARHGAP12, CLTC, G6PD, WARS1, UBE2L3, MTDH, EMC1, RPN1, RPS28, DLGAP4, SPTLC2, MYO1C, MAGED2, ME1, EIF3K, CYB5A, EIF3A, ATP5PD, GNAS, MAP4K4, MACF1, ANXA1, TPM3, BANF1, HM13, HSPA1A, PSMA1, PSMD2, MLEC, RAB14, YWHAG, KNTC1, EIF3D, CCT5, ALYREF, ANKH, RBM22, UBAP2L, G3BP1, CERT1, UQCRC2, RANBP2, CPNE1, MAPK1, PLEC, IDI1, FAR1, RBMS1, BTF3, DNAJB11, GLUD1, AP2B1, DPP3, USP5, GMPR2, UBA2, MAP1A, PSMD11, CAPZB, PPM1J, ANLN, RPS25, STUB1, BICD2, DPYSL3, PDE5A, KTN1, DEK, SEC24D, PHYH, SRM, RPS26, SH3KBP1, GIGYF2, ACACA, LAMC1, AKAP9, VPS26A, DHRS1, RAB2B, SDCBP, DLD, STOML2, MYO1D, CCDC88A, ECI2, REXO2, FHOD1, APOD, CANX, ARL3, USP9X, CCT2, PKN2, ENO3, ARL2, SELENBP1, RARS1, FAM120A, CYRIB, LONP1, PLS3, NUCLEOLIN, LARP1, HSD17B4, ZYX, CORO1B, TOP1, MYH11, AGPS, SPTLC1, XPO5, GPHN, RPS9, SNX1, COLGALT1, NSDHL, CD9, VPS13C, CRYZ, PYGM, SRRT, UBA1, SF3A1, YWHAZ, P3H4, SERF2, SMC2, EEF1B2, DYNC1I2, RPS19, RPL23A, PRPF6, TARS1, ALDH6A1, PDCD4, HAT1, FARSB, SRRM2, HARS1, KHSRP, TMX1, ADH5, DNAJA1, NIBAN2, PTBP1, MCM5, TGOLN2, UBXN1, SNRNP70, COL6A3, CSTB, GSK3B, UCHL5, TRIOBP, ZNF326, PGM2, ETHE1, SND1, ZC3HAV1, SF3A3, AKAP12, NAPA, MYH10, ATP5F1B, TNPO1, RPA1, GNB1, EPB41L3, PDHB, NSFL1C, NDRG1, MTHFD1L, SRSF3, RAB5A, ADSL, RPN2, VDAC3, PSMB5, ST13, MRC2, DLST, MAP7D1, GRB2, SNU13, CNN3, PAIP1, LRRC59, CFDP1, RPS3A, CCT8, SERPINH1, PSMD12, MIA3, HPRT1, PDHX, DDAH2, SF3A2, CAPG, MCM6, RALY, STXBP2, ANKFY1, EIF4A1, TTLL12, AHCYL2, EIF3H, TTC1, PGK1, GOLGB1, CLIP1, ARPC1B, NOP56, ACAT1, STIP1, MCM7, SUB1, U2AF1, HDGF, CYP51A1, PPP2CB, TRA2B, UBE2Z, NR3C1, PRIM1, PGAM4, PDLIM5, EPN2, SRSF6, NAPG, TCP1, RAB2A, NES, TXNDC17, BIN1, PSMA4, ANP32A, SLTM, TRIM25, RBM39, RNH1, ZFR, VSIG10L, SPCS2, PEA15, AHCY, AMPD2, PDCD6IP, RDX, GSTM3, PXN, DDX39A, CBS, PKM, NSUN2, ALDH1A3, NFIC, NME1-NME2, LMNA, NHERF1, NRDC, DNAJC3, RRP12, PPP3CB, PCK2, FUBP1, TXNRD1, SERBP1, PCNP, RPS6KA2, PDHA1, MYL1, ACLY, TWF1, TCEA2, SSRP1, COPE, CTSZ, ATP5PO, NAGA, GRPEL1, PPP2R2A, NIBAN1, HADHA, MYO5A, SH3GLB2, NCOA5, FN1, CNOT12, CRABP2, ROCK1, VDAC1, RPL29, IARS2, DDX5, CTSB, RCN2, XPO1, FSCN1, NHP2, ABCF1, PLD3, COBLL1, PLA2G4A, KCTD12, RPLP0, NLN, H2BC3, EEA1, CYBRD1, FBL, ILF2, MPRIP, BAIAP2, OSBPL3, EIF3J, GSR, PREP, SF3B6, PDIA4, SBDS, DHCR7, MAP4, UAP1, CAPN2, BAX, DIAPH1, HEBP1, CALM2, RPL4, THUMPD1, SCD, LRRFIP1, NCBP1, ATP2A1, TPM1, FNDC3B, OTUB1, LAMTOR1, PDPK1, HK2, GCN1, ACAA2, NDUFS4, POLR2E, DLAT, LYAR, CAMK2A, ACSL3, GALNT2, COL1A2, HSPA14, ALDOC, ACTR10, PRPS1, PPP2R1A, ITGA5, BLVRA, CNBP, TLN1, SGTA, LAMP1, CFL2, FHL2, TXN, VRK1, SFPQ, RPS10, NUP98, COL12A1, TNS3, UBE3A, NUCKS1, PSMA5, NONO, NDUFV1, GANAB, CD99, AARS1, TXLNA, DNAJA2, CEP350, INF2, FOCAD, S100A10, GOLM1, TM9SF2, MYDGF, PRDX2, EHD2, PAK1, USP14, ABHD11, COPS4, DNAJC13, ADRM1, ERH, GFPT2, ITGB1, RBMXL1, PYGB, SEC16A, RPL3, CAND1, SCIN, IKBIP, NDUFA2, LIMA1, PCCA, SLC25A24, ITGA6, RACK1, HDLBP, STRAP, FERMT2, EIF2S2, PA2G4, RAD50, NACA, UBQLN2, UCHL1, TBCB, RAB7A, GLIPR2, USP4, CAVIN1, ANXA3, VASP, CNPY4, QKI, DNAJB4, PML, CCT3, GNAZ, ANP32E, UBXN4, TRIM28, GMPS, HIBADH, NUFIP2, MYLK, FLNB, ARL8B, IVNS1ABP, TMED4, OPA1, RPL6, APMAP, NCAPD2, IRF2BP2, UFL1, FABP5, DSTN, MDH1, TCOF1, DYNC1H1, VPS29, NLE1, DCTN2, HSPH1, PRRC2C, HSD17B12, GLRX3, ARHGAP1, BAG3, ZNF638, STBD1, ASNS, ANXA5, NAA15, MYO1B, PPP4R1, CA2, PBXIP1, CD58, CLTA, RBP1, GAMT, OXSR1, RRP1, CPSF7, NMI, SON, LMO7, HNRNPC, TP53BP1, ACTR2, SIRT5, TIMM50, UBAP2, KIF2C, SSR4, NFIA, RPL7A, ERAP1, PABPC4, KRT6A, B2M, ATP6V1E1, RPS14, MSN, MAD2L1, STX7, SEC24C, SCYL1, DDX18, MKI67, SQSTM1, CHMP2B, ANP32B, PTPA, SRPRA, PFKP, LAMP2, FARSA, KPNA6, FDFT1, PPID, RIDA, DNAJC2, RBM25, GLB1, ERP44, DOHH, CAV1, RCN1, VDAC2, OGT, TMPO, AP3B1, TMEM106B, DDX19B, PACSIN2, NUP50, SRP54, RPS20, PLPBP, PRDX3, ARFGAP2, DHFR, ACTR1A, FAM114A1, HNRNPH1, HSPA8, MDH2, CIRBP, UBXN7, PSMD6, LIN7C, RAP1GDS1, RPS12, SEC31A, SLMAP, ALDH4A1, MTMR6, SSR1, DDX1, FABP3, ARHGEF1, RPS8, CCAR2, RAB5C, EMG1, TRIP10, APPL1, SLC25A22, GMPPA, DBNL, CHMP4B, FTH1, PDLIM4, UBE2M, SEC23A, PEAK1, SFXN3, CUL3, DNPEP, IDE, H1-10, ATP6V1C1, BZW1, CLINT1, ADIRF, ZC3H15, HNRNPA3, KRT18, H2AC7, GAK, COPZ1, PSMC1, STIM1, SLK, PHB2, CTNNB1, PRDX4, TSN, RAB6A, SLC4A7, YKT6, TAGLN2, ROCK2, STT3A, USO1, PSME3, NQO1, RAB8A, RCC1, CCT4, NUP88, PRKAR2A, ALDH7A1, PSMD13, RAB3GAP2, EIF3G, HOOK3, HCCS, CAP1, VWA5A, MYH9, DIP2B, PPIA, ATXN2L, RPL26L1, NMT1, MYOF, ACSS2, SLC25A3, PTGES3, ERP29, NDUFS1, UBE2V2, CSRP2, HSPE1, EPRS1, PRKAA1, OAT, THOP1, TSLIG3A, CBX3, ABCF2, ATP2B3, PROCR, CKAP5, HNRNPH3, GALM, INA, PSMD5, TUFM, DAB2, TMEM214, ANPEP, IDH1, UPF1, SRP9, XPNPEP1, COQ6, SSB, MACROH2A1, GLG1, BIRC6, SUCLA2, RPL32, RPL13A, GAPDH, RANBP3, P4HA2, SNRNP200, P4HB, YWHAH, TWF2, VCL, PSMB4, SLC29A1, BCAP31, PDIA5, LSS, ERC1, PPP5C, MMP14, VBP1, HNRNPUL2, LCLAT1, ATP5PB, CLUH, TXNDC5, GPX8, NUDC, PRP4K, NDUFB10, NANS, EIF2S3, ANXA7, PRKCSH, ARFGAP1, PSMA8, ARHGEF5, ASPH, ABCF3, SARNP, HSPBP1, SMC1A, DHX15, BSG, HNRNPAB, FUNDC2, PCBP2, PDXDC1, SKP1, EFHD2, SEC11A, FKBP10, PSMB1, ARFIP1, IDH3A, TNS1, U2AF2, MVD, AFG3L2, ADD1, EPB41L2, LGALS3BP, RPL18, RBBP7, GSPT2, SH3GL1, HSP90AA1, CD34, SNX3, PFKL, PAICS, NUCB1, SRP72, IL18, PGM3, PSMC6, DYNC1LI2, RAI14, GPD2, HSPA12A, PPIL4, GOLGA2, FKBP7, ECPAS, CCDC66, RPL17, RCC2, DNAJC7, SH3GLB1, SNX5, LMAN1, ATP6V0D1, CDC42, TOM1, IMMT, DDX39B, LRP1, SLC25A12, CUL2, WFS1, CTTN, PALLD, GBE1, EIF4E, COPA, SFN, TBC1D15, PGM1, PRDX5, HSPB1, KIF5A, SAE1, IDH2, NCKAP1, PSMA3, ERLIN2, LDHB, KPNA2, EIF4G1, LCP1, ALAD, ACSF2, RPL18A, PLAA, PTGES3L-AARSD1, OPTN, FKBP9, COX5B, HSPA9, HSPA5, PGLS, CAPZA2, WASHC5, ALDH9A1, EIF4H, EHBP1L1, TES, EPB41, DDX3X, SPCS3, GOT2, SRRM1, RPL13, SRSF9, WDHD1, ARHGEF2, ELAVL1, SDHB, TUBB3, HSPA4L, SRBD1, SPTAN1, CMPK1, SCFD1, MVP, GLOD4, PSMC4, RPS17, UCHL3, UBE2I, NPLOC4, GFPT1, PRPF4, RALA, TXNDC9, USP24, DBN1, FASN, PSMA6, PSMD7, CS, SLC1A5, COL6A1, AHNAK, NOTCH2, NEK9, RO60, TIMM44, DDX6, PRMT5, LETM1, P3H1, CDK2, LDHA, PGRMC1, DAD1, FKBP4, ECHS1, DCTN1, CTNNA1, MOV10, GOT1, AKR1B1, UBE2N, SYNC, EWSR1, AK2, MESD, RPL36, CACNA2D1, EIF1AX, ABLIM3, GNS, PFDN6, NAP1L1, UGGT2, COL15A1, PSMD3, FAF2, SUN2, STAT1, IARS1, ATL3, EIF3E, ACTB, ENG, DACH1, SYNE1, NOLC1, RBM4, YLPM1, PPP1R7, MYO18A, FHL1, RAC1, KARS1, MARCKS, TMX3, CSDE1, TIMM21, FLII, AARS2, SF3B1, PSMC3, NARS1, PSIP1, ACP1, HMGA1, EML4, FXR2, DDAH1, CORO1C, EIF2A, EIF6, RHOA, SUGT1, RAB11B, MAP1B, S100A4, GNA11, TJP1, LRPPRC, DOCK7, SCARB2, PLS1, CARHSP1, MAGOH, AK1, CCN2, DDB1, NFKB2, LUC7L3, DARS1, SPATS2, SRSF1, RPS21, YBX3, HBS1L, API5, PPL, MTREX, MAP2K1, NEXN, ANXA2, NEDD8, LNPEP, ESYT1, NPEPPS, TARDBP, SORBS3, MOB1B, PAFAH1B1, CNDP2, ARHGAP29, PSMA2, RAN, UBFD1, ACTR3B, SNRPD1, LTA4H, PFDN4, TNC, FH, RPL31, ARF4, RPS13, GK, RPS11, DDOST, SAMHD1, MATR3, DDX17, CTHRC1, BPNT1, TBCA, EZR, LUZP1, PEBP1, CUL4B, CTNND1, RBM10, DDX50, SNRPB2, OXCT1, HADHB, CBX5, LBR, CYP20A1, ACADVL, NIFK, PC, TXNL1, YWHAB, PTGFRN, WDR44, PPP4R3A, CPNE3, FBXO22, DNAJC8, ATP5F1A, CRK, PSPC1, PLOD3, SWAP70, VCP, HNRNPD, CRKL, CROCC, OGDHL, BAG6, HSPA4, NDUFV3, EIF4B, GNL3, PDLIM2, HMGA2, SCRN1, APEX1, PALM2AKAP2, ELOB, RANGAP1, ESYT2, RPS7, KIF1B, SERINC1, PRMT8, PSME2, ARL6IP5, FKBP11, PICALM, AP1S2, RTN4, GALK1, SPECC1L, AHSA1, CCT7, SUPT16H, PIP4K2A, PITPNB, SNX6, TUBA4A, ACTA1, DRG1, TTN, SEC23B, SF3B2, PSPH, SUCLG1, RBM8A, PDIA6, SEC62, ATP1B1, CTPS1, TCAF2, S100A2, HYOU1, CSRP1, ENAH, SUMO2, PPME1, POR, MAT2B, AIFM1, YWHAE, ESD, LRPAP1, SLC16A1, SFXN1, NSF, DHX29, HSP90AB1, HNRNPR, TPT1, TALDO1, DDX31, GSTP1, CYB5R3, SMC4, TOR1AIP2, CD47, HSD17B11, PLCD1, PARVA, RPL11, MBNL2, DPYSL2, BZW2, MANF, FLOT2, IPO5, TJP2, EEF1D, PSMD4, SLC25A6, SNX2, TNPO2, P4HA1, ACSL4, ACTN1, PDAP1, CFAP20, EIF4A3, ARCN1, CD44, ALG5, TOP2B, ACAT2, ATP1B3, RAD23A, EMD, TTR, NNT, ATP5PF, GPS1, FKBP3, TAGLN, HNRNPU, PEX19, APRT, GJA1, PAPSS2, TKT, NCAPG, ARPC4, RRM1, PSMD1, TRIP13, PDCD5, ENOPH1, CIAPIN1, CCDC6, HSPD1, LMNB2, RPS3, CHMP1A, MEMO1, MAN2A1, FAP, PRPF8, TM9SF1, RPSA, LAP3, EIF4G2, MTHFD1, LPP, POLR2B, H1-3, TSLIG3B, ACO2, SLC3A2, CYFIP2, UGGT1, TCAF1, LZTFL1, EFTUD2, NDUFA10, ILF3, CPSF6, ITGA1, DCPS, EPS15L1, DNM1L, CAPRIN1, FBLIM1, LSM12, HSDL2, MPZL1, PRRC2A, AIP, S100A14, IPO7, PUF60, KLC2, DDX46, PHF5A, TRIP11, PTPN12, PABPC1, TPR, DNMT1, CTSK, ILK, ARHGAP18, RBM14, TUBB, TBCD, ELMO2, CRYAB, WDFY1, PAPSS1, COL14A1, SHMT2, EHD1, DNAJB1, PRPSAP1, PSAT1, EEF1E1, TPP2, WDR1, COX6B1, TBCE, SRPRB, TOMM22, SCAMP2, TPD52L2, USP10, BRI3BP, PYCR1, H2AX, XPO7, EIF5, MRPS7, AP2A2, TRAP1, OLA1, LSM8, TMED7, TPI1, WDR18, COX4I1, MYBBP1A, PCNA, EHBP1, RHEB, IMPDH2, MYL6, MCCC2, RAB1A, IQGAP1, RGS10, NDUFA7, RPL28, UBE2K, EIF2AK2, SH3BGRL, AACS, AP2M1, RRBP1, FLOT1, EIF3B, WASHC2C, CTSD, SLC35B2, PTPN11, RUVBL1, PMPCB, PHGDH, PSME1, PRKAR1A, CRABP1, KPNB1, SUCLG2, SEC61A1, SF3B3, RPLP2, KANK2, PCBP1, SLC25A4, CALU, GOLGA3, PHB1, CDV3, RPL24, RPS18, UTRN, CNPY2, ARFGAP3, EIF3L, STMN1, PARP1, NTMT1, HECTD1, OCIAD1, ABI3BP, ACIN1, PGRMC2, CDC37, PDS5A, ATIC, NOP58, VAT1L, WASF2, THRAP3, FLNA, ATP1A1, EIF5A, CAD, PCOLCE, PRPF3, TOR1AIP1, SNRPF, UQCRC1, GLS, PRPF19, EIF3I, NUP93, GPX4, ANXA4, NUP153, PAFAH1B3, C1QBP, COL6A2, SMARCE1, ETF1, BUB3, HK1, LASP1, PPP1R12A, MSH2, EIF5B, ACADS, ZNF207, ACTN4, CHD4, CMTR1, SKIC3, DENR, GMFB, CDK5RAP3, RAB3GAP1, PRDX1, GDI2, HSP90B1, PSMC2, ARF1, NOL11, EEF1G, RBM3, GTPBP4, STAU1, XRN1, SEC13, DNAJC9, HNRNPK, SMARCA5, NASP, STAT3, SPR, UMPS, S100A11, RPL36AL, PLIN3, DYNC1LI1, MYL9, SEC22B, RANBP1, CAST, CCT6B, ZMPSTE24, RPL19, RPL22, ENSA, GALE, PARK7, ZC3H7A, RBPJ, ABI1, PRDX6, PCCB, YTHDF3, PPP1CC, PLOD1, RPS6, COPS2, ELOC, RPS5, RSL1D1, TM9SF3, ALDOA, GNPDA1, HMGCS1, SPAG9, FAS, MTA2, PPP1R12C, TOP2A, PSMB7, FHL3, PAWR, SOWAHA
Column: NIHMS72261-supplement-Supplementary_tables.xlsx-Tab-S2_complete_proteomic_data-gene_symbol
Caption: (each primer: 2 μM) in 384 well plates. Sequences of primers are listed in **Supplemental Table 1**

Paper: PMC5389448
